Paper: PMC8733666
Source: Rummagene, which extracts columns of genes from supplementary tables. Genes are given as human symbols even where the study used another organism, and not in the table's order.

Column: DataSheet1.xlsx-Table_S3-Supplementary_Table_3_Genes_contained_in_GOBP_inflammatory_response_gene_set
Caption: Click here for additional data file
Genes (713): ABCC1, ABCC2, ABCD1, ABCD2, ABCF1, ABHD12, ACE2, ACKR1, ACKR2, ACOD1, ACVR1, ADA, ADAM8, ADAMTS12, ADCY1, ADCY7, ADCY8, ADCYAP1, ADGRE2, ADGRE5, ADIPOQ, ADM, ADORA1, ADORA2A, ADORA3, AFAP1L2, AGER, AGT, AGTR1, AGTR2, AHCY, AHSG, AIF1, AIM2, AIMP1, AKNA, AKT1, ALOX15, ALOX5, ANO6, ANXA1, AOAH, AOC3, AP3B1, APCS, APOA1, APOD, APOE, APOL2, APOL3, APP, APPL1, APPL2, AREL1, ASH1L, ASS1, ATM, ATRN, AXL, AZU1, B4GALT1, BAP1, BCL6, BCL6B, BDKRB1, BDKRB2, BIRC2, BIRC3, BLNK, BMP2, BMP6, BMPR1B, BRD4, BST1, BTK, C1QTNF12, C1QTNF3, C2CD4A, C2CD4B, C3, C3AR1, C4A, C4B, C5, C5AR1, C5AR2, CALCA, CALCRL, CAMK1D, CAMK4, CARD18, CASP1, CASP12, CASP4, CASP5, CCL1, CCL11, CCL13, CCL14, CCL15, CCL16, CCL17, CCL18, CCL19, CCL2, CCL20, CCL21, CCL22, CCL23, CCL24, CCL25, CCL26, CCL3, CCL3L1, CCL3L3, CCL4, CCL5, CCL7, CCL8, CCN3, CCN4, CCR1, CCR2, CCR3, CCR4, CCR5, CCR6, CCR7, CCRL2, CD14, CD163, CD180, CD200, CD200R1, CD200R1L, CD28, CD36, CD40, CD40LG, CD44, CD47, CD5L, CD6, CD68, CD81, CD96, CDH5, CDK19, CDO1, CEBPA, CEBPB, CELA1, CELF1, CERS6, CHI3L1, CHIA, CHID1, CHST1, CHST2, CHST4, CHUK, CIITA, CLEC7A, CLOCK, CMA1, CMKLR1, CNR1, CNR2, CREB3L3, CRH, CRHBP, CRP, CSF1, CSF1R, CSRP3, CST7, CTNNBIP1, CTSC, CUEDC2, CX3CL1, CXCL1, CXCL10, CXCL11, CXCL13, CXCL17, CXCL2, CXCL3, CXCL5, CXCL6, CXCL8, CXCL9, CXCR2, CXCR3, CXCR4, CXCR6, CYBA, CYBB, CYLD, CYP26B1, CYP4F11, CYSLTR1, DAB2IP, DAGLA, DAGLB, DDT, DEFB114, DHX9, DNASE1, DNASE1L3, DPEP1, DROSHA, DUOXA1, DUOXA2, DUSP10, ECM1, EDNRB, EGFR, EIF2AK1, ELANE, ELF3, ENPP3, EPHA2, EPO, ESR1, ETS1, EXT1, F11R, F12, F2, F2R, F2RL1, F3, F8, FABP4, FANCA, FANCD2, FCGR2B, FEM1A, FFAR2, FFAR3, FFAR4, FN1, FNDC4, FOLR2, FOS, FOXF1, FOXP1, FOXP3, FPR1, FPR2, FPR3, FUT7, GAL, GATA3, GBA1, GBP5, GGT1, GGT5, GHRL, GHSR, GIT1, GJA1, GPER1, GPR17, GPR31, GPR32, GPR33, GPR4, GPR68, GPRC5B, GPS2, GPSM3, GPX1, GRN, GSDMD, GSTP1, H2BC1, HAMP, HAVCR2, HCK, HDAC4, HDAC5, HDAC9, HFE, HGF, HIF1A, HK1, HLA-DRB1, HLA-E, HMGB1, HMGB2, HMOX1, HNRNPA0, HP, HPR, HRH1, HRH4, HSPG2, HYAL1, HYAL2, HYAL3, ICAM1, IDO1, IFI16, IFI35, IFNA2, IFNG, IGF1, IGFBP4, IKBKB, IKBKG, IL10, IL10RB, IL12B, IL13, IL15, IL16, IL17A, IL17B, IL17C, IL17D, IL17F, IL17RA, IL17RC, IL17RE, IL18, IL18R1, IL18RAP, IL1A, IL1B, IL1R1, IL1R2, IL1RAP, IL1RN, IL2, IL20, IL20RB, IL21, IL22, IL22RA2, IL23A, IL23R, IL25, IL27, IL2RA, IL31RA, IL33, IL33R, IL34, IL36A, IL36B, IL36G, IL36R, IL36RN, IL37, IL38, IL4, IL4R, IL5, IL5RA, IL6, IL6R, IL6ST, IL9, INS, IRAK2, IRF3, IRF5, IRGM, ISL1, ITCH, ITGA2, ITGAL, ITGB1, ITGB2, ITGB6, ITIH4, JAK2, JAM3, KARS1, KDM6B, KIT, KLF4, KLKB1, KLRG1, KNG1, KPNA6, KRT1, KRT16, LACC1, LAT, LBP, LDLR, LEP, LGALS9, LIAS, LILRA5, LILRB4, LIPA, LOC102724197, LOXL3, LPCAT3, LPL, LRFN5, LRRC19, LRRK2, LTA, LTB4R, LTB4R2, LXN, LY75, LY86, LY96, LYN, LYZ, MACIR, MAP2K3, MAPK13, MAPK14, MAPK7, MAPKAPK2, MAS1, MBL2, MCPH1, MDK, MEFV, MEP1B, METRNL, MFHAS1, MGLL, MGST2, MIF, MMP25, MMP26, MMP3, MMP8, MMP9, MRGPRX1, MS4A2, MSMP, MVK, MYD88, MYLK3, NAIP, NAPEPLD, NCR3, NDFIP1, NDST1, NFAM1, NFATC3, NFATC4, NFE2L2, NFKB1, NFKBIA, NFKBID, NFKBIZ, NFX1, NLRC3, NLRC4, NLRP1, NLRP10, NLRP12, NLRP2, NLRP3, NLRP4, NLRP6, NLRP7, NLRP9, NLRX1, NMI, NOD1, NOD2, NOS2, NOTCH1, NOTCH2, NOX1, NOX4, NPFF, NPY5R, NR1D1, NR1D2, NR1H3, NR1H4, NRROS, NT5E, NUPR1, ODAM, OGG1, OLR1, OPRM1, ORM1, ORM2, OSM, OSMR, OTULIN, P2RX1, PARK7, PARP4, PBK, PDCD4, PDE2A, PER1, PF4, PF4V1, PGLYRP2, PIK3AP1, PIK3CD, PIK3CG, PJA2, PLA2G2A, PLA2G2D, PLA2G2E, PLA2G3, PLA2G4B, PLA2G4C, PLA2G7, PLAA, PLD3, PLD4, PLGRKT, PLP1, PLSCR1, PNMA1, POLB, PPARA, PPARD, PPARG, PPBP, PRCP, PRDX2, PRDX5, PRKCD, PRKCQ, PRKCZ, PRKD1, PROC, PROK2, PSMA1, PSMA6, PSMB4, PSTPIP1, PTAFR, PTGDR, PTGER1, PTGER2, PTGER3, PTGER4, PTGES, PTGFR, PTGIR, PTGIS, PTGS1, PTGS2, PTN, PTPN2, PTPRC, PTX3, PXK, PYCARD, PYDC2, RAC1, RARRES2, RB1, RBPJ, REG3A, REG3G, REL, RELA, RELB, RHBDD3, RICTOR, RIPK1, RIPK2, RORA, RPS19, RPS6KA4, RPS6KA5, S100A12, S100A8, S100A9, S1PR3, SAA1, SAA2, SAA4, SBNO2, SCG2, SCGB1A1, SCN9A, SCUBE1, SCYL1, SCYL3, SDC1, SELE, SELENOS, SELP, SEMA7A, SERPINA1, SERPINA3, SERPINC1, SERPINE1, SERPINF1, SERPINF2, SETD6, SGMS1, SHARPIN, SHPK, SIGIRR, SIGLEC1, SIGLEC10, SIRPA, SLAMF8, SLC11A1, SMAD1, SMAD3, SMPDL3B, SNAP23, SNCA, SNX4, SOCS3, SOCS5, SOD1, SPATA2, SPHK1, SPP1, STAB1, STAP1, STAT3, STAT5B, STING1, STK39, SUCNR1, SYK, SYT11, TAC1, TAC4, TACR1, TAFA3, TBK1, TBXA2R, TCIRG1, TEK, TFR2, TGFB1, TGM2, THBS1, THEMIS2, TICAM1, TICAM2, TIMP1, TIPE2, TIRAP, TLR1, TLR10, TLR2, TLR3, TLR4, TLR5, TLR6, TLR7, TLR8, TLR9, TMIGD3, TMSB4X, TNF, TNFAIP3, TNFAIP6, TNFRSF11A, TNFRSF1A, TNFRSF1B, TNFRSF4, TNFSF11, TNFSF18, TNFSF4, TNIP1, TNIP2, TNIP3, TOLLIP, TPST1, TRADD, TRAF3IP2, TREM1, TREM2, TREX1, TRIL, TRIM55, TSLP, TSPAN2, TTBK1, TUSC2, TYRO3, UCN, UFL1, UGT1A1, UMOD, UNC13D, USP18, VAMP7, VAMP8, VCAM1, VNN1, VPS35, WDR83, WFDC1, WNT5A, XCL1, XCL2, XCR1, XIAP, ZBP1, ZC3H12A, ZNF580, ZP3, ZYX

Column: DataSheet1.xlsx-Table_S4-Supplementary_Table_4_Genes_contained_in_Hallmark_inflammatory_response_gene_set
Caption: Click here for additional data file
Genes (200): ABCA1, ABI1, ACVR1B, ACVR2A, ADGRE1, ADM, ADORA2B, ADRM1, AHR, APLNR, AQP9, ATP2A2, ATP2B1, ATP2C1, AXL, BDKRB1, BEST1, BST2, BTG2, C3AR1, C5AR1, CALCRL, CCL17, CCL2, CCL20, CCL22, CCL24, CCL5, CCL7, CCR7, CCRL2, CD14, CD40, CD48, CD55, CD69, CD70, CD82, CDKN1A, CHST2, CLEC5A, CMKLR1, CSF1, CSF3, CSF3R, CX3CL1, CXCL10, CXCL11, CXCL6, CXCL8, CXCL9, CXCR6, CYBB, DCBLD2, EBI3, EDN1, EIF2AK2, EMP3, EREG, F3, FFAR2, FPR1, FZD5, GABBR1, GCH1, GNA15, GNAI3, GP1BA, GPC3, GPR132, GPR183, HAS2, HBEGF, HIF1A, HPN, HRH1, ICAM1, ICAM4, ICOSLG, IFITM1, IFNAR1, IFNGR2, IL10, IL10RA, IL12B, IL15, IL15RA, IL18, IL18R1, IL18RAP, IL1A, IL1B, IL1R1, IL2RB, IL4R, IL6, IL7R, INHBA, IRAK2, IRF1, IRF7, ITGA5, ITGB3, ITGB8, KCNA3, KCNJ2, KCNMB2, KIF1B, KLF6, LAMP3, LCK, LCP2, LDLR, LIF, LPAR1, LTA, LY6E, LYN, MARCO, MEFV, MEP1A, MET, MMP14, MSR1, MXD1, MYC, NAMPT, NDP, NFKB1, NFKBIA, NLRP3, NMI, NMUR1, NOD2, NPFFR2, OLR1, OPRK1, OSM, OSMR, P2RX4, P2RX7, P2RY2, PCDH7, PDE4B, PDPN, PIK3R5, PLAUR, PROK2, PSEN1, PTAFR, PTGER2, PTGER4, PTGIR, PTPRE, PVR, RAF1, RASGRP1, RELA, RGS1, RGS16, RHOG, RIPK2, RNF144B, ROS1, RTP4, SCARF1, SCN1B, SELE, SELENOS, SELL, SEMA4D, SERPINE1, SGMS2, SLAMF1, SLC11A2, SLC1A2, SLC28A2, SLC31A1, SLC31A2, SLC4A4, SLC7A1, SLC7A2, SPHK1, SRI, STAB1, TACR1, TACR3, TAPBP, TIMP1, TLR1, TLR2, TLR3, TNFAIP6, TNFRSF1B, TNFRSF9, TNFSF10, TNFSF15, TNFSF9, TPBG, VIP

Column: DataSheet1.xlsx-Table_S5-Supplementary_Table_5_IRRGs_significantly_related_to_OS_of_PDAC_patients_in_the_E-MATB-6134_cohort
Caption: Click here for additional data file
Genes (34): ACVR2A, ADM, BTG2, CCL22, CCR4, CDO1, DCBLD2, EREG, FOXP1, GNA15, HMOX1, HRH1, IL6, ITGA5, ITGB3, JAK2, LIF, LOXL3, LYZ, MAPK13, METRNL, MIF, MMP14, NR1D2, NT5E, PPARD, PTGER2, PTGES, RGS16, SLC11A1, SPHK1, SPP1, TREM1, UNC13D

Column: DataSheet1.xlsx-Table_S6-Supplementary_Table_6_IRRGs_significantly_related_to_OS_of_PDAC_patients_in_the_PACA-AU_cohort
Caption: Click here for additional data file
Genes (31): ADM, BTG2, CCL14, CD70, CEBPB, DCBLD2, EBI3, EGFR, EREG, GPSM3, HAS2, IL1A, IL20RB, IL33, IRAK2, ITGA5, ITGB1, LGALS9, LYZ, MIF, MMP14, NAMPT, P2RY2, PTGER2, SGMS2, STAT5B, TGM2, TICAM2, TNFSF18, TREM1, UNC13D
